Paper: PMC9822106 (part 89 of 178)
Source: Rummagene, which extracts columns of genes from supplementary tables. Genes are given as human symbols even where the study used another organism, and not in the table's order.

Column: pcbi.1010761.s009.xlsx-Epi_GEMs-V2481
Genes (40): CDADC1, SLC30A4, H2AC20, FAXDC2, SENP1, SLC33A1, FBXO44, ZNF512, ELMOD3, CA5B, PELI2, TMEM71, INPPL1, JAZF1, PLCH2, TPRN, SCYL2, ZNF587, SERPINE2, WASHC4, RGS3, DEPP1, RPS6KA5, SLC15A4, TMEM131, MBNL3, CALML5, DYNLT2, KRT4, PATL1, THEM4, DYNC2I1, CDHR3, CPT1A, USF3, ARSD, TUBB2A, LY75, RAB1B, TUBA1C

Column: pcbi.1010761.s009.xlsx-Epi_GEMs-V2482
Genes (45): FBXO32, KMT2D, CKAP4, PSAP, FAM53B, KCTD20, HMGB2, DUSP28, LAMC2, BRF1, SLX1A, BICRAL, LEPR, RASSF3, TBC1D5, FBXO38, XPA, ZNF254, PAQR8, LARP4B, TIMD4, SEPSECS, SGSH, SLC2A11, ZNF493, PBX4, SPON2, EAF1, FBXW11, MGA, ACSF3, FOXO1, RUFY2, DGKE, CPA5, DENND6B, ID3, MCPH1, PUM2, ZNF296, ZNG1E, NBAS, TTC7A, CHRNA1, RPS6KA5

Column: pcbi.1010761.s009.xlsx-Epi_GEMs-V2483
Genes (43): HSPA2, BTBD7, ZNF28, ADAMTS10, PLB1, PHACTR4, COL1A2, STC1, POLR2J2, ADPRM, ACBD4, RPP21, PHKA2, PLXDC2, DEPDC5, KDM5C, RBM27, EMP1, TYK2, VNN2, MDC1, POU2F2, ZNF227, WDR82, ZNF181, ZFAND4, ANO9, ETV2, BRF1, TREM2, ZNF319, BLOC1S3, AJM1, H4C8, LIPE, BRD3, DCAF5, CLOCK, ENPP5, BIRC3, AMDHD2, FCGBP, APOBEC3C

Column: pcbi.1010761.s009.xlsx-Epi_GEMs-V2484
Genes (45): QTGAL, STAMBPL1, REXO1, METTL18, CSF1, GAPDH, TMEM245, SLC22A15, LIPE, POLG, POLK, ACAD8, FBXO31, SMAD3, PACS1, CNTNAP3B, CAMKK2, B3GALT4, COX18, RMDN2, TFEB, SELL, CRISPLD2, ARHGEF37, TMEM80, TMEM170B, TBC1D19, SLC38A9, CDC14A, ZNF527, ABHD17A, TAF1C, TIFA, TMLHE, HYCC2, TCHP, ACTR3B, LSR, MKNK1, CAPN15, MCM3AP, WDR83, CD14, TMX3, MB

Column: pcbi.1010761.s009.xlsx-Epi_GEMs-V2485
Genes (47): ZNF384, ANKRD52, KIF13A, AP2B1, LAMC1, MCAM, SHLD1, ZC2HC1C, ZNHIT6, PACS1, ARAP2, RNF41, ADGRE2, CAMK2G, MSRB1, ZSCAN12, LAMP3, CEACAM1, MAOB, RHOQ, LYAR, LYPD3, RFX5, CDADC1, ZBED6, ANKAR, ZNF683, ZNF615, DEFB4A, CARNMT1, XKR8, HSF4, NPAT, PDE4A, TMC5, GTF2H2, SLC71A2, GMFB, AP4E1, SETD2, INPP5A, NAGA, FNIP2, PGD, ZNF266, ARHGEF26, NCOA2

Column: pcbi.1010761.s009.xlsx-Epi_GEMs-V2486
Genes (43): PPP1R35, SH3BP2, ABCC10, NEU1, CUL4A, TGFBR1, FBXO42, ZNF785, ZNF680, DDHD2, P2RX1, IFITM10, MLLT6, PLPP3, EGR2, MAP3K7CL, TECPR1, S1PR1, SPMIP8, HDAC7, SYP, RCOR1, PLCG1, HYCC1, CCND1, NBPF15, TMEM91, ZNF354B, SOD3, RUNDC1, EPHX2, MAP7D3, GPD1L, EDEM1, SCPEP1, ALS2, SMARCD3, ARHGAP18, RAB3GAP1, SETDB2, SERINC5, PHC2, FLT1

Column: pcbi.1010761.s009.xlsx-Epi_GEMs-V2487
Genes (46): CD7, POLD4, ZNF605, LRIG2, C2orf42, ZNF484, TRIM58, MIB1, SLC17A5, XPO7, SRF, BRPF3, CNST, KLHL25, BHLHE40, ARL4A, LRRN3, ZNF839, THEM4, ALDH2, ZNF654, METAP1D, SERPING1, GMEB1, SCAF4, MTF1, PCGF3, TMEM267, CLEC16A, NR2C1, NEK4, PYGL, PBX3, CHIC1, TRMT10C, UBXN2A, TTC12, CCDC88A, CA9, MYCL, GOLPH3, ARL4C, SRCAP, THAP6, METTL15, ZNF426

Column: pcbi.1010761.s009.xlsx-Epi_GEMs-V2488
Genes (44): COL1A1, TCEAL9, H1-2, EBI3, AKR1B10, ZNF273, RAB4B, ZNF721, MFSD8, LGALS1, CXCL16, GGA2, NICN1, FGF4, TNKS, GATAD2A, GALC, SENP3, CYP24A1, TBC1D19, SLC15A4, LZTR1, AGMAT, SAMD1, FBXL4, HEPHL1, ZNF251, SNRK, INAFM1, OSBPL11, AMZ1, TMEM245, TUBGCP6, EEIG1, PIGM, HYPK, NEK9, COL15A1, PIEZO1, NRF1, SPMIP8, PRRT3, DST, KAT6A

Column: pcbi.1010761.s009.xlsx-Epi_GEMs-V2489
Genes (46): ABHD17A, ZBTB11, NAPEPLD, USP51, SCX, TARS3, MYCL, CUL5, TMED8, PPP1R14B, CABIN1, FOXO3, TRIM39, LINS1, WWP2, POU3F1, ITPR1, NR2C2, DIPK2B, SLC10A7, DYRK1B, NOL12, PEX26, HK2, ZNG1E, CEMIP2, DCAF8, USP7, ZNF142, ACAA2, METTL22, SDCBP2, HIRA, KLF12, TFPI, ITPKB, TUG1, KLHDC10, FNDC3A, TRIB1, VRK3, MLLT3, TRIM41, LOXL2, KLRC2, USF1

Column: pcbi.1010761.s009.xlsx-Epi_GEMs-V2490
Genes (39): TMEM181, KAT6B, ZNF394, STEAP2, SNTB2, WHAMM, WDSUB1, H4C8, SKIC3, SPMIP4, CXCL17, NRG1, INTS3, PPWD1, SCAI, IKZF3, ERO1B, PPM1N, POMC, FILIP1L, SNRK, ZNF778, ULK4, ASXL2, SP140L, ZNF320, GALNT6, PXYLP1, TIAM1, TGFBR1, GNAQ, NLK, SAMD1, ABCD4, MBD6, CRISPLD2, SAMD9, LRRC37A2, ADAM19

Column: pcbi.1010761.s009.xlsx-Epi_GEMs-V2491
Genes (46): DDX19A, AGTPBP1, REV3L, ZNF550, GOLGA8A, WWTR1, NRL, PROSER3, ZNF304, RAP1GDS1, ITGB4, KRT86, AASDH, DPP8, TIA1, ZC3H10, CAMK2G, ZBTB25, IKZF5, INO80D, RHPN1, CCDC191, ITGB6, RASSF7, FSCN1, SYNJ2BP, ID1, C11orf96, VPS11, KLF12, EPS8, MMP3, MPPE1, ACTR3B, ZNF761, PRR5L, HIF1AN, ARRB1, PPP6R3, PTCH1, ZNF689, SLC7A6, RETREG1, ZNF787, STRN3, ZEB2

Column: pcbi.1010761.s009.xlsx-Epi_GEMs-V2492
Genes (41): AKAP11, PLCG2, FAM228B, STAT5B, AREL1, PCIF1, POLK, ABCB10, ADAM15, AGAP6, CXCL3, PHF3, TBC1D25, USP18, ECD, ZNF592, TMEM191C, MKNK2, EIF2AK3, KLHL6, SHLD2, ADTRP, CXCR3, CDYL2, LIMD1, ZNF786, ADNP, RNF168, ZNF142, SERPINE2, PLPP5, CUTC, SH2B1, GXYLT1, MTHFSD, PECR, SDC1, GRK3, CSNK2A2, PPTC7, PNPLA8

Column: pcbi.1010761.s009.xlsx-Epi_GEMs-V2493
Genes (47): SOX2, ZBTB48, SAXO6, TMED8, AK9, PHLDA1, NBPF14, TPP2, PANK3, KLF10, ECM1, KIF3A, ULK4, AGAP6, TET3, BCL2L14, TUBA1B, HSPB1, RAB21, SIDT2, ZNF527, RABEP2, PSPC1, LMTK2, GOLGA8B, FRZB, B3GAT1, ADA2, DLEU7, CDKN3, ANKRD52, KIFC2, LAMP3, FLCN, SLC46A3, ZNF317, STIM2, REC8, ZNF524, SERTAD2, SMAD4, ZNF362, RPS3A, FRYL, PURB, EDEM3, TMEM80

Column: pcbi.1010761.s009.xlsx-Epi_GEMs-V2494
Genes (44): CHMP7, TM7SF2, HEXIM1, BROX, CA5B, ZNF316, CCDC174, YPEL2, CDKAL1, NAAA, ZNF212, ST3GAL6, SLC2A13, PAPOLG, MT1E, PTPN9, PARP8, MAPK11, FEM1B, SLCO2A1, RALGAPA2, SYNJ1, FBXO48, RASSF3, AGA, MTMR1, DIABLO, HDAC10, DHRS3, HERC1, TRUB1, ARL14EP, ABCA5, CLDN4, ARID1A, GIPR, EPB42, VWA1, MDM2, ALDH3A1, VAMP4, CDKN2D, ABHD14A, CDS2

Column: pcbi.1010761.s009.xlsx-Epi_GEMs-V2495
Genes (37): PALMD, ATOSB, ZNF91, CRTC2, GNS, CDH23, RAB8B, ZKSCAN2, CCL20, SPATA20, TNRC6A, ACADSB, STYX, IGF2R, CEP120, ZNF790, BMAL1, CDK11B, BORCS6, PLEKHF2, RAB4B, DHX58, PGAP6, CST6, DGKD, HERC2, PUS7L, SPINT2, MTMR1, ARMCX5, KIDINS220, PRKCD, SMPD1, ELK4, ZNF784, WDR5B, MPRIP

Column: pcbi.1010761.s009.xlsx-Epi_GEMs-V2496
Genes (46): SS18L1, R3HDM1, TRIM66, DYNC2I1, PTAFR, ARHGEF40, DXO, CARNMT1, U2AF1L4, ZNF502, FAM193B, MACIR, IPO8, GIGYF1, SH2B1, AMTN, FYRD1, ZNF8, NUP160, ODAD3, POU2F1, XRRA1, HBB, ZNRF1, CLK2, IL4I1, XPO7, NCOA6, TRIB2, MAP2K6, WWTR1, MORC3, RCBTB2, APOBEC3C, NR1D2, TRIM35, STATH, PLAG1, NECAP1, ZKSCAN2, USP32, INTS1, ATF5, CDH13, D2HGDH, TACC3

Column: pcbi.1010761.s009.xlsx-Epi_GEMs-V2497
Genes (45): NPC1, PGM2L1, PPM1M, CWF19L1, PBX3, TNFRSF4, PHKA2, ZSWIM6, SRF, CXCL6, LAYN, RAB2B, C2CD3, RFX2, PAQR8, THAP1, SYNJ1, RCBTB2, DHX57, TENT4A, AGMAT, THAP12, SKI, WDFY1, SHC1, CD79A, MAPDA, NUDT19, CEMIP, PLEKHB1, TRIM14, H2AX, ZNF75D, GMIP, ZNG1E, NVL, USP24, ZXDA, ANKHD1, TRAPPC9, SLC25A26, DUOX1, TOB1, PCNX1, ZMAT3

Column: pcbi.1010761.s009.xlsx-Epi_GEMs-V2498
Genes (41): PTPRO, WWP1, CMC1, DPY19L3, GNG4, DENND4B, NUDT19, RNF4, SNAPC4, FST, S100A7, ZNF765, FBXO11, ZNF302, NAIP, DIAPH2, MMP9, ZNF587, LGALS9B, OTUD3, MAP4K4, ALDH1A3, GATAD1, DCAF15, MCPH1, PDLIM5, CENPB, POLR1F, CHST15, ANO6, NPC2, ZNF397, NXPH4, HIVEP2, RFX5, TPRN, ESF1, ZNF605, LAMB2, STK24, EXD3

Column: pcbi.1010761.s009.xlsx-Epi_GEMs-V2499
Genes (44): RAD54L2, ANO6, H1-4, PCOLCE, PROSER1, BEND7, PRKAB2, KANK3, HIP1R, SERINC2, SMG6, STAU2, KLF12, PRKCH, CD14, EXTL3, BCKDHA, BLOC1S3, F8A1, COG3, SPRTN, COL10A1, PPM1D, TTLL4, MROH8, C6orf132, LAMA3, BORCS6, ZFPM1, ELF4, TMEM229B, APPL1, PPP1R3D, FEM1A, ISG20L2, PLCH2, SERAC1, ASB8, STXBP4, MRPL1, PNPLA6, FGR, PITX1, ANKS3

Column: pcbi.1010761.s009.xlsx-Epi_GEMs-V2500
Genes (43): WAPL, TCFL5, AP5M1, TMEM41B, PLCE1, ASTE1, TNKS2, KANSL1L, DHX8, TAPT1, BTBD7, MAPK14, CCL3, RAD51B, INPP4A, MBD2, SF3A2, SLC35E2B, ATG7, H1-2, MAP1LC3B2, TRIM33, RBSN, TBL1X, IRF2BP2, LGALS3BP, SPRR3, STRADB, APOBEC3A, CHMP6, PDGFA, FILIP1, PARD6A, ZNF761, PECAM1, UBE2G2, RBM15, ZNF253, KBTBD7, PPP3CB, SPOP, ZNF14, STX1A

Column: pcbi.1010761.s009.xlsx-Epi_GEMs-V2501
Genes (44): U2AF1, MZF1, NFIL3, TANGO2, SHPRH, CLDN11, CC2D1A, PEX6, H1-4, RBM15, KCTD13, PRR14, CRCP, KLHL17, SMPDL3A, ASB2, SYT15, HELB, SPEF2, RC3H2, PPM1F, GTF2IRD2, NMT2, NIN, AGAP4, DCAF8, TCF4, CKS2, UBAP1L, ZNF248, FZD10, EPS8L1, BRWD3, ZNF417, CTC1, MSC, ZFAND2A, ACSF3, ZCCHC8, PIK3C2B, CEBPB, ZNF276, BCAS3, SLC27A3

Column: pcbi.1010761.s009.xlsx-Epi_GEMs-V2502
Genes (43): SCAPER, CCDC9, UHRF2, TRIM14, TBC1D20, ZNF281, VPS33B, JDP2, KRT80, WDTC1, CCNY, EIF5AL1, STN1, ITGA6, TNFRSF25, SOCS5, DENND1A, MED17, RTKN2, TMPRSS11E, AKAP10, PANK3, PITX1, TMEM91, RHBDF2, ZNF487, TLR2, MCM3AP, TAMALIN, ZRSR2, SYT11, PPP1R14A, PDZK1IP1, WDR5B, KLF9, C1orf56, TPM1, LAMB3, EREG, GPR132, ALS2, DOP1A, VHL

Column: pcbi.1010761.s009.xlsx-Epi_GEMs-V2503
Genes (43): UTY, USP35, QTGAL, TACSTD2, FLVCR1, PUM2, SFXN3, SEMA4A, ZGLP1, SLC7A6, ADA, DCAF15, NCAM1, MYADM, LIPT2, TNFRSF10A, DBF4B, SGSM3, SGMS1, CTSC, APOBEC3F, ZBTB4, MICAL3, SAT1, SLC4A7, ZSWIM6, BLOC1S6, TRIM33, CACNA2D3, AP5M1, DYNLL2, ICA1L, ZNF33A, OTOA, POU2AF1, AQP9, WWC3, ATF7IP, CCR4, GON4L, MON2, ANGEL2, RFX5

Column: pcbi.1010761.s009.xlsx-Epi_GEMs-V2504
Genes (44): PHC3, IGHMBP2, IGIP, ATG16L1, ACAP3, MROH1, PKIB, GGA3, EGLN1, CCDC186, AGL, NFKBID, ZNF8, ATOSA, VPS13C, LTF, SELENOO, FEZ1, CTSS, GATA3, ABCC1, ZBTB48, ACTR3B, NFIL3, RBM26, GPD1L, SLCO2B1, ACE, CCDC9, NCOA1, UBA7, RAD17, NSF, ATXN1, ITPRIP, DLG4, CABIN1, SPIDR, CCDC88A, LEMD3, USP36, RHBDD1, CCR2, MBOAT7

Column: pcbi.1010761.s009.xlsx-Epi_GEMs-V2505
Genes (44): MTUS1, FBXL20, GLYR1, CEP128, ABCB10, RDH5, TRIM39, SUPT3H, CDK1, PLEKHN1, RIC1, XPO6, NCF2, TREM1, CCDC184, ATXN2L, ARHGEF9, CAMKK2, U2AF1, FAM228B, TRAPPC9, C12orf60, CEP170, TCF7L2, FXYD7, GAB1, CHD1L, DHX37, ZYG11B, AP5M1, IKBKB, ST3GAL6, IRF2BPL, TMEM116, BLTP3B, SETD1A, CLEC16A, IFIT3, ST6GALNAC6, MYL5, NACC2, ANGEL2, CASD1, PIK3CA

Column: pcbi.1010761.s009.xlsx-Epi_GEMs-V2506
Genes (40): SCAF8, GAB1, GALC, TRIM35, ZNF747, SHTN1, ZNF692, GPM6B, MYLIP, CD1E, ULK1, MAPKAPK2, ATXN1L, CRADD, ARK2N, PPP2R5A, DCP2, ZNF561, SARDH, ANKRD42, ASPSCR1, ALDH3B1, ALPK1, CCDC91, MTMR10, CPQ, ZNF7, ZBTB44, PECR, SLPI, FGD4, SENP5, ARSD, SP3, MED14, CLMN, STEAP2, LAPTM4A, SYNPO, TTC39B

Column: pcbi.1010761.s009.xlsx-Epi_GEMs-V2507
Genes (46): RBM41, GJA1, CCNG2, CABLES2, CCDC30, PBXIP1, NSUN5, RNF103, TSPAN4, MAN2B1, CSF2RB, ALPK1, TNNC2, ZNF430, HINFP, POLI, MAPDA, NAPB, AMFR, SERPINB4, SNIP1, C6orf136, RAD51B, AFTPH, VPS13D, NCOA6, ZC3H7A, SLC35E2B, FCRL2, CDKAL1, GMPR, C3orf38, SUPV3L1, TFF3, PRRC2B, ING1, ARID1A, DCAF15, ARMCX5, DYNLT2, GCC1, VAMP1, UBOX5, SNX27, YJU2B, MTERF1

Column: pcbi.1010761.s009.xlsx-Epi_GEMs-V2508
Genes (45): TMEM86B, SIPA1L1, MAP3K7, DHRS3, MLLT6, VAMP1, CRIP2, STRIP1, BDKRB2, ZNF518A, UBE2G2, NAIF1, MAP1LC3B2, ZNF324, PEX1, TTC21A, GMCL1, PDK4, ZNF419, SPATA2L, ARSA, ZMYM5, RNF144B, HSPA1A, TCF7, ZNF225, NBPF9, MROH1, CWF19L2, TMEM127, RRN3, ZNHIT6, LDB2, RAP1GDS1, SH3TC1, VWA1, HERC3, KANSL3, NFKB1, CCDC32, ECHDC2, ABCA5, PCMTD2, RGPD5, AGGF1

Column: pcbi.1010761.s009.xlsx-Epi_GEMs-V2509
Genes (41): SRGAP2, FBXO42, NPAT, PRMT9, CDK17, EP300, FIG4, FUCA1, PLXDC2, CCL11, FHL1, KICS2, JOSD1, PIBF1, APAF1, TAF6L, WWC3, MTMR12, PTPN9, ZNF211, CNTRL, SH2B3, TLR4, CAMTA2, RIT1, FGF7, ADPRM, VAMP4, SPON1, SIDT2, LTO1, IFIT1, SRGN, PLAG1, PROSER1, FKBP11, ZNF148, MYLIP, SHPRH, ZNF740, CCNB2

Column: pcbi.1010761.s009.xlsx-Epi_GEMs-V2510
Genes (49): CORO1C, LSM14B, BCAS4, MCPH1, NUSAP1, DGKD, NAF1, NBPF14, MSI2, IP6K1, GLUL, CPSF2, ZBTB7B, RGPD5, NCOA7, INTS6L, SIRPB1, RPS6KC1, DHX34, WDR5B, AMZ1, TMF1, ZNF426, ANKRA2, WBP2NL, JAG2, ZNF577, C2orf42, BAG5, PCDH12, INSR, AREL1, TLK1, HYAL2, PHF12, MAP3K1, SDR39U1, PAPOLG, PYROXD2, TMLHE, AKAP5, AKNA, N4BP2, BORCS5, TAS2R14, RSKR, SATB1, ATM, MED14

Column: pcbi.1010761.s009.xlsx-Epi_GEMs-V2511
Genes (45): IL7R, NCOA1, ZBTB38, ZNF587B, ADPRM, HGS, LPAR2, CENPC, AP1G2, EDN2, ARMCX4, ABCB7, ZFP14, ZNF28, USP33, SLFN12, PIGG, WARS1, MOSPD2, NUMA1, ATP11A, PLCH2, PARP16, CTBP2, GRIPAP1, MRPL1, RBP7, ZNF319, CUL5, SCAMP1, PSTPIP2, OCEL1, GIGYF1, BEX5, CEP135, USP38, SEMA4F, MYLIP, ZDHHC1, MYO15B, NLK, SDE2, NFKB1, ZC3H7A, BLOC1S3

Column: pcbi.1010761.s009.xlsx-Epi_GEMs-V2512
Genes (41): RGS5, ZCCHC3, MTG1, AP1AR, KAT6B, TOP2A, TPM1, BACE2, TGFB3, DHX34, RUFY1, FAM76B, CDC14A, LRRC27, HDDC3, ITPR2, LILRA4, ASTE1, TUBGCP5, RALGPS2, CLCA2, OSGEPL1, ZBTB20, ADNP2, LY6K, KIAA2013, NSMAF, SPATA33, CENATAC, FBXO34, SEPSECS, CTTN, FAM184B, RPS3A, FGD3, KCNN4, PRDM1, ACAP3, CYP1B1, MTMR10, CEMIP2

Column: pcbi.1010761.s009.xlsx-Epi_GEMs-V2513
Genes (47): FIG4, SUPT20H, GPATCH1, CYB5D1, TXNDC16, SOD2, GABPB2, SETD1B, OLFML2B, ZBTB22, SLX4, RRP12, GPR65, H1-4, TCOF1, RALGAPA1, FAM25A, TNNT1, NUP98, PPM1F, ZNF678, ZFP91, ADPRH, INSIG1, TAF8, THBD, PPIC, SMARCA2, HINFP, CSF2, WDR82, METAP1D, MACC1, NPW, NXPE3, FRY, LSR, TOB1, ZSCAN12, BNIP3, EFEMP1, WNT5A, KLRF1, PAQR7, PFKFB3, APOBEC3F, OTUD5

Column: pcbi.1010761.s009.xlsx-Epi_GEMs-V2514
Genes (41): DUSP28, PGGT1B, SEPSECS, LIPT2, TTC7A, TPCN1, APOBEC3H, NADSYN1, NXPH4, TNK2, PCED1B, SRGAP3, SLC39A8, CCND1, BAG5, NOTCH1, AFF1, LEAP2, HHEX, RPL3, KDM1B, OXR1, SMAGP, TRIM39, U2AF1L4, SLFN11, SUSD6, SLC26A11, UCN, UTY, ZBTB1, LOXL1, CCL23, MCEMP1, CAVIN2, CAPS, ISG15, GPRC5A, KCNE4, DSE, PADI2

Column: pcbi.1010761.s009.xlsx-Epi_GEMs-V2515
Genes (44): PDPR, MAP3K1, LGALS7B, ZNF606, GOLGA4, AKR1C2, RAB27B, PCED1A, STIM1, XKR8, ZNF276, VCL, SCLT1, NMB, AKT2, PI4KA, HPS1, EID3, IL13RA1, GCC1, KDM4B, KAT8, KICS2, FBLN2, SPP1, EBF1, PLCL1, TMEM135, CPEB4, BDP1, MALT1, JUP, ZNF398, RFX7, AP1M1, ELMOD3, IGFBP2, ZNF571, NR1D2, TPRN, TMPRSS11A, SLC2A13, TAB3, ABRAXAS1

Column: pcbi.1010761.s009.xlsx-Epi_GEMs-V2516
Genes (42): ZKSCAN2, SPOP, BLM, NUP50, OCLN, TRAPPC11, PDE3B, TFCP2, SAA1, KRT17, ATP6V0A2, SFN, MAN2B2, SPAG9, MBD3, PHF21A, VPS41, CHD7, NUP43, APBA2, TRAFD1, POLH, TOX2, TXNDC16, IL12RB1, BMPR2, KPNA6, NADK, LRRC37B, APOM, NUP107, USP22, IGFBP6, NABP1, FEM1A, SARM1, CPT1A, SPI1, CCNG2, PHF12, SLC31A2, RNGTT

Column: pcbi.1010761.s009.xlsx-Epi_GEMs-V2517
Genes (47): PPP1R3E, ZNF813, ZNF682, ZNF862, ZNF316, TRAPPC9, ZNF738, KLF12, ZNF354B, OAS2, GTF2IRD2, INHBA, DAAM1, NHERF2, BCOR, FBXL3, CENPC, ARHGAP17, AP5M1, ANKMY1, TBC1D24, SOWAHD, TRAF1, HILPDA, ATP6V0A2, MLLT11, TUBA1A, PTBP2, CLK4, ZNF736, ZNF217, ZNF624, GZMB, ENTPD4, STX1A, UAP1, IL24, CUL4B, VPS11, ACKR3, CEP135, THAP2, FCMR, ZNF211, LPCAT2, ERP27, RBL1

Column: pcbi.1010761.s009.xlsx-Epi_GEMs-V2518
Genes (43): PAXBP1, IQSEC1, KDM5D, FOXO3, TMEM120A, KMT2B, KLHL8, TBCCD1, ATP6V0A2, ACTC1, MCM3, ARL8B, ITGA10, ACSM3, KDM2A, PGGT1B, VPS52, CCDC170, KLHL27, SENP1, TBC1D14, PRR14L, ARHGAP17, MTM1, SLC1A7, FICD, HNMT, GLMN, CEP78, TBKBP1, NCK2, SMCR8, S100PBP, FXYD3, ZCCHC24, RAP2C, ZNF407, CDKN1C, SETD7, RUFY2, ZNF839, ZMYM5, LYAR

Column: pcbi.1010761.s009.xlsx-Epi_GEMs-V2519
Genes (42): CITED2, SZT2, TMEM200A, ITPRIP, CD81, SETD1A, CD40, MTERF2, MSC, TNFRSF1B, CLDN11, TK2, YY2, TUBGCP6, MYB, UBE2V1, ZSCAN16, CDHR3, CCDC50, SLC30A4, ACAA2, STRN3, BICRAL, EMSY, VPS11, CD9, ZNF821, ZNF480, PARD6B, ARPIN, SLF1, AZGP1, EDNRB, C21orf91, AREG, ABHD3, TC2N, UGCG, ARMC5, GPX3, SFMBT2, SLC39A10

Column: pcbi.1010761.s009.xlsx-Epi_GEMs-V2520
Genes (43): PSMA6, ATG2B, CWC25, PRELP, CTLA4, SFXN3, HLX, TBXAS1, C10orf95, CCR5, RABGEF1, PPP2R5E, KIN, ITPRID2, ZBTB40, PDGFRA, CORO7, PRR4, PRKRIP1, SAP25, NR2C1, CAMK2D, FAM13A, STARD3, HTRA1, CDKN2A, CCDC126, TSHZ1, MBD5, CIART, ERMP1, CXCL10, PXN, PRKACA, KIF2A, TGFBR3L, WASHC1, TADA2B, MAFB, RNASE1, ZNF778, ZNF451, TUBB

Column: pcbi.1010761.s009.xlsx-Epi_GEMs-V2521
Genes (44): ZNF134, USP47, DOCK9, MEFV, MXI1, CERK, SCAMP1, XKR8, STAC3, NREP, VMAC, OLFML3, TLR2, CUL4B, CRKL, HNMT, CLCN6, VPS11, GNS, TMEM229B, NISCH, EEF1G, ALDH3B1, MYC, PDE12, STRIP1, MBTD1, ZNF200, ZNF487, PYGO2, TP53I11, GEM, ACTN1, PEX26, RXRB, NCBP3, PHKB, ARID3B, KCTD12, ZSWIM1, PWWP2A, ID2, ARAP2, HDAC4

Column: pcbi.1010761.s009.xlsx-Epi_GEMs-V2522
Genes (48): APOL2, FLVCR2, ZNF16, PARP16, GJB6, MBD3, RPS3A, CEBPB, CXXC1, NR2F1, GTPBP10, R3HDM1, STK36, SGTB, AGO3, BFSP2, TNNC2, TANGO6, USP28, NBPF15, GPATCH1, HCFC1, LBH, ZNF350, TAF4, LEMD3, XKR8, SIPA1L3, UBXN2A, CYB5D1, RNF122, EHBP1L1, CSF3R, HMGCS1, KMT5B, GATAD2B, MROH1, CPM, TRAF5, EPC2, MICB, LSM14B, FBXO42, FEM1B, SMYD4, CCDC144A, LIPT1, LRP1

Column: pcbi.1010761.s009.xlsx-Epi_GEMs-V2523
Genes (46): STAMBPL1, SLC20A1, SOX17, MINDY2, MXD1, INTS6L, AQR, SELENOM, POLRMT, ARHGEF11, KRT8, BEX4, SLC30A4, PUS7L, LYST, CHM, TLE1, SIRPG, TOR1AIP2, ETV3, MCM9, RNASE2, EPC2, CHD3, GTF3C1, MEGF9, TENT4A, CFAP410, MAP4K2, QRSL1, FAM13B, ZNF808, ZNF790, KANSL1L, USP19, HIC2, PATZ1, FST, CEACAM4, AREL1, RAD51B, PTPN12, ATP1B1, RARRES1, CPAMD8, ERCC5

Column: pcbi.1010761.s009.xlsx-Epi_GEMs-V2524
Genes (45): SLC38A7, POC5, KCTD2, CAVIN2, COL4A1, CCDC159, SELENON, MTHFSD, PPM1M, RAB2B, ANKRD13A, HYCC2, NIN, VPS18, RAMP2, MDM4, GPATCH1, RBM12, ZNF765, UGGT1, ASAP1, RRN3, LYPD3, CNBD2, ZNF180, ZNF484, LIPT2, ZNF362, CTSC, HPS4, PPP6R3, KHDC4, FLCN, LYG2, STXBP4, TENT4A, PCNX4, TRAPPC2, FHIP2A, BICD1, SNAPC4, CSTA, ZNF518B, CBLL1, FAABTP

Column: pcbi.1010761.s009.xlsx-Epi_GEMs-V2525
Genes (43): CD177, CUL5, FAM13A, STK36, CEP120, ZNF180, PLEKHG3, NFKBIB, LILRB2, ZNF589, INPP5B, HGS, ITPR2, ADCY4, KRT13, ZBTB1, USP7, BROX, DAAM1, PRKCD, HERC4, BCOR, CCN1, HCFC2, TRIM13, SLC2A6, FST, NCKAP5L, TGFB3, PPP1R21, GMFB, CUL4A, TCEANC2, CDK11A, GIMAP8, ZFAT, ZNF184, SP2, RRAGB, NPRL2, KLHL26, ARHGEF6, SGSM2

Column: pcbi.1010761.s009.xlsx-Epi_GEMs-V2526
Genes (42): ZNF414, APOOL, PPM1D, TMEM91, CRLF3, SLC30A7, MAN2C1, CSF1R, RNF214, DYSF, FBXW11, LRG1, NRDE2, TCHP, ZNF77, USP11, ZNF142, ZNF181, CAPN12, ELMO2, RRM2B, CITED2, LY75, TSLIG2, LTA4H, CIPC, NPDC1, MRI1, RAD51D, ITGB2, ADAP1, PRKAR2B, DTNBP1, PDGFB, ETFBKMT, RNF41, YPEL2, ANKRD42, ID3, NBAS, APAF1, NACA2

Column: pcbi.1010761.s009.xlsx-Epi_GEMs-V2527
Genes (45): KLHDC7B, FCF1, MR1, PI4KA, CYP3A5, TNRC18, ZFYVE16, DPYSL2, ZNF678, EPS8, ARHGAP12, ZNF761, CREM, PDZD8, EGR1, RAD51D, HYCC1, TNNT3, APP, CD9, CABIN1, RPRD1A, FCRLB, OAF, CCDC91, TANGO6, MAPK14, USP7, HPS1, KLK1, UBA1, CUL4B, FOSB, NPIPB5, SH2B1, TOGARAM1, FKBP4, PPIL2, DENND10, SENP1, PTGES, ZFP14, GPS2, PERP, ETNK1

Column: pcbi.1010761.s009.xlsx-Epi_GEMs-V2528
Genes (46): ZNF799, ETV1, MDM2, NOL10, HCFC2, MAPK8IP3, BMP2K, ERCC6L2, NEU1, AFTPH, AASDH, ZNF586, PPFIA1, RNF4, GNLY, HDIP1, FAM228B, GKAP1, NRGN, TCF20, SEC16A, OSTM1, SH2B3, FBXO21, CDYL2, SMCO4, LHFPL6, ZNF506, RAB4B, XPC, SELL, CCNB2, LTC4S, RPRD1B, PRKCD, VAV1, ATXN1L, SLC16A13, NABP1, EMCN, SYNGR1, SLC39A8, SNX18, TCN2, FADS3, UBE2S

Column: pcbi.1010761.s009.xlsx-Epi_GEMs-V2529
Genes (44): MX2, PPP1R10, AGFG2, PILRA, TMEM164, TTC33, TNK2, PATL1, FBRS, C6orf132, ARRDC2, TBC1D31, LRBA, ADAMTS2, TGFBR1, HHEX, HUS1, GDF11, ITGB4, ZFP91, CAVIN1, MINDY1, DHRS1, PABIR2, C1orf174, ZNF16, ARL14EP, MLLT10, CLDN5, FAM219B, SLC20A1, STK32C, SLC38A9, ATR, PEX6, IDE, MMP12, ZXDA, ADH7, LRIF1, ANKRD52, TOR1AIP1, PDE7B, LIPT2

Column: pcbi.1010761.s009.xlsx-Epi_GEMs-V2530
Genes (41): RNF144B, XPO6, RELL2, TP53I11, MRI1, TPPP3, APOLD1, ERO1A, NPIPA1, GPR68, DMXL2, INTS8, SMAD1, TMPRSS11A, PRR14, MON2, PLCG2, GPR82, IGF2R, EFHC1, CSTF2T, TACC3, TCF20, BTBD9, PRKAA1, ALS2, MSI2, RMDN2, PTBP2, ACBD4, PIBF1, FKBP15, KBTBD7, ULK4, EPHX2, ARID4A, LAG3, ADH7, FRS3, CLEC2D, ATP1B3

Column: pcbi.1010761.s009.xlsx-Epi_GEMs-V2531
Genes (44): SIDT2, POC5, GFOD1, C2orf42, MED29, POLR2M, CUL3, MDK, FKRP, ZBTB22, TACC3, ANKAR, FOSB, ANKRD44, FCHSD2, CRY1, WDR83, CHUK, MYL1, CDK5RAP1, RFNG, USP10, IFITM3, DENND2D, KIF3A, DDX10, TAOK2, TAF1, LYSMD3, GLT1D1, OTUD3, TNFRSF25, ZNF160, TFE3, ZNF502, H2AC8, LRRC8D, RAB5B, ZNF8, SUSD1, HFE, DLG1, DCAF16, CDADC1

Column: pcbi.1010761.s009.xlsx-Epi_GEMs-V2532
Genes (43): U2AF1, EHBP1L1, EPS8, PTCH1, GSTP1, CCNA2, CYB5D2, MCAM, KDM6B, NUAK1, SUPT20H, CENPL, AEBP2, CTBS, MYL11, CHD1L, ZRANB1, ASTE1, CENPB, MKNK2, SGTB, CNOT4, BLK, PPIP5K2, ISG20L2, MATK, SOX2, A2ML1, SMAD4, ARL17B, ELMO2, HEXD, ZNF273, ALKBH6, GOLGA8B, MTA2, NBPF11, VPS54, ZBTB26, SERAC1, PRKAG2, CD34, COG1

Column: pcbi.1010761.s009.xlsx-Epi_GEMs-V2533
Genes (48): KDM4B, HTT, SUPT6H, STAT2, SLC25A35, ENGASE, CLASRP, MIA2, CXCL8, PIK3R3, TIGD7, ADIRF, GNL3L, HIVEP2, WDR44, APC, MFAP2, NFATC1, RNF146, ICA1L, RAB37, TANGO6, ACTA2, SETD4, ZNF333, CNBD2, ATP1B1, TTC12, KANSL1, CACNA2D3, TIAM1, SMAD7, LMTK2, NACC2, ESAM, AKT3, FAM13B, HEY1, ING5, MLKL, PPP1R35, CHIC1, SOCS2, NUP153, RBM34, PDGFRB, RAB21, RNASE7

Column: pcbi.1010761.s009.xlsx-Epi_GEMs-V2534
Genes (44): ADNP, GTF2IRD2B, GXYLT1, FCHO1, OAF, PITPNM2, CAVIN2, DRAM1, ZCCHC2, ZNF316, FRAT1, FEZ1, LMNB1, ARMC5, TRIM14, TDRD7, KRT14, MMP13, ELL, DLG1, ZBTB26, COL13A1, H3-5, DDX10, NSUN6, C3, N4BP2, TAS2R4, ACSS2, LILRA5, RP9, ARMC2, SERTAD3, ZDHHC6, ASRGL1, NPL, TFCP2, PFKFB3, MORC3, TAOK1, KAT7, RND3, RNF146, TNFSF10

Column: pcbi.1010761.s009.xlsx-Epi_GEMs-V2535
Genes (42): MBD5, C6orf132, CHSY1, MARCKSL1, SPMIP8, PEX26, CREB3L2, SYK, SH3BGRL2, RAMP1, LPCAT2, ARSG, LIN7A, SLC16A4, HAS1, ZBTB22, ZNF880, CENATAC, MME, MALT1, DHX34, NCOA7, RHOT1, SAP30, LDLRAP1, RGS5, AK9, ZNF280C, CDC42EP3, ID1, UXS1, PILRB, BCAM, EDRF1, CREBZF, PTGS2, RHOQ, RAPGEF6, NBAS, WHRN, KCTD13, PHLDB3

Column: pcbi.1010761.s009.xlsx-Epi_GEMs-V2536
Genes (44): MAML2, HIP1, TAS2R4, NDST2, NAP1L5, B3GNT5, ZNF385A, SIDT2, GNA13, TRAF3, PILRA, LRRC75A, IKBKB, ARNT, ANTXR2, STX17, SWT1, QSOX1, GLE1, PCOLCE, MAN2C1, ZNF626, SYNM, PLK2, PLEKHF2, NPIPB5, BROX, ZDHHC20, AP5Z1, KLHL26, KIAA0930, ZNF692, ACSL1, NLRC4, TAF1, PRRT3, PSTPIP2, ZNF181, L1TD1, POLD4, LPCAT4, GARIN2, SUCO, TXNRD1

Column: pcbi.1010761.s009.xlsx-Epi_GEMs-V2537
Genes (41): POSTN, FBXO44, LRIG1, CLN8, TRAK2, DIAPH2, DUSP16, SDC2, PRRC2B, HYPK, VPS11, FHIP2A, PBXIP1, ZNF44, ERAP1, IRS2, TUBB2A, TUBB4B, RNF103, RDH10, AGPAT3, RAMP3, BICRAL, MGRN1, C12orf42, ZSCAN9, ST6GALNAC6, PILRA, GMIP, RFFL, DHRS3, UNC119, SCAMP1, POLR1F, EGFL7, HMBOX1, FOXJ3, MTMR12, ZBTB34, FKBP15, MAN2A1

Column: pcbi.1010761.s009.xlsx-Epi_GEMs-V2538
Genes (45): SRGAP2B, VAV3, TNNI2, MFGE8, ECHDC2, SEMA3C, SUPT3H, PROX1, RAMP2, USP9Y, PTPRE, SBK1, HK3, SCLT1, MSLN, TMEM168, PGAP3, MPEG1, NFX1, LRFN1, DENND10, NECAP1, CEP290, SMYD4, POLR2A, OTULIN, RAB11FIP1, RPRD1B, CPEB3, FHIP2A, STXBP6, GAS6, ENO3, CDC42EP4, HSH2D, OTUD1, BRD1, CPSF7, RNF216, WWP1, TMPRSS11D, PHKG1, SH2D3C, ZBTB4, ZNF516

Column: pcbi.1010761.s009.xlsx-Epi_GEMs-V2539
Genes (46): PPP6R3, KLHL27, COX4I2, ZNF200, NHERF2, DMXL2, ERCC6, PSMA6, ATXN1L, LEAP2, CFAP410, SPIDR, NCALD, DBF4, DUSP28, ECM2, C5orf22, NQO1, ZBTB49, ZNF785, OASL, HOXB3, FAM228B, RFX2, KLHL21, TLE3, CD24, KCTD20, NRDE2, CASP2, ZNF641, GATAD2B, THRA, DPYSL2, SIT1, MYH11, NSUN6, H6PD, LMBR1L, EML3, PDIK1L, CD96, XPO7, GOLGA4, ZBTB43, MX1

Column: pcbi.1010761.s009.xlsx-Epi_GEMs-V2540
Genes (43): COQ7, DIABLO, TBCD, PREX1, SCAF8, NFAT5, SGMS2, NBPF14, PTPN9, TMCO6, TEP1, LRRC8D, SLC2A11, H4C8, ABHD15, SPHK2, ATG2B, IL32, RFX7, STAT5B, SRGAP3, AKT2, KPNA5, CLK4, LRRC37B, YLPM1, SSH1, ISLR, ZBTB33, CES2, COG5, IGFBP2, MYO1F, SIDT2, FBXL17, GNLY, PPOX, BANK1, TMEM255B, BBS2, CLIC3, MLLT3, EIF4E3

Column: pcbi.1010761.s009.xlsx-Epi_GEMs-V2541
Genes (47): FAM193B, SHISAL2A, ZFAND2A, NBEAL2, SMAD1, ARMC8, ZNRF1, SH3BP2, ARSD, COL6A1, USP9Y, PYGO2, TCEAL9, SPARCL1, RNF138, MYL1, GJB2, METTL4, RHCG, TCP11L2, TYW5, TGFBR3, KANSL1L, FIBIN, POM121C, ITPR1, TRMT10C, SGK1, ZNF264, ACAT1, GAK, ERMP1, FOS, USP51, ARNT, TMCC3, EPCAM, CYBRD1, PPM1D, LTB4R, SLC25A24, ATG9B, KLHL6, TTBK2, ALDH3B1, P4HTM, SHROOM1

Column: pcbi.1010761.s009.xlsx-Epi_GEMs-V2542
Genes (46): BMAL1, TIGD7, DIABLO, N4BP1, CORO7, CNOT11, MYADM, ZCCHC2, MAP1LC3B2, KIZ, METTL8, ZNF236, TSPAN4, ALDOC, COX18, GUCY1A1, TXNDC11, TTC31, GTF2IRD2B, ANKRD22, CIMIP2B, PTER, TRPM7, MEF2A, XRN1, ATP6V0A2, CCL3, DBF4B, ARK2C, ANKRD36, CALD1, PIAS2, ARMCX5, BEX3, UGGT1, MTHFR, KIAA0586, IRF2BP2, SULF1, GM2A, POLM, HSPA2, RNF113A, RHBDF2, IL6, RFTN1

Column: pcbi.1010761.s009.xlsx-Epi_GEMs-V2543
Genes (41): WNT2, YJEFN3, THAP5, S100PBP, POLRMT, CHST2, HCFC1, ZNF451, TUG1, CXorf38, CBFA2T3, SNN, CDK11B, JUP, PPFIA1, LILRA6, EXD3, ITPRID2, CNBD2, ARIH1, LIMA1, DIP2A, ZNF605, SLC38A9, METTL15, SETDB2, MTMR4, TMTC2, MTO1, NCBP3, SMCR8, CSKMT, PERP, N4BP1, CLK2, FOSL2, TDRD7, MDFIC, FBLN2, TUBB2B, TLE4

Column: pcbi.1010761.s009.xlsx-Epi_GEMs-V2544
Genes (44): CCND1, WDR73, SLC9A9, IL1RAP, RCAN1, LACTB, DENND10, R3HCC1L, TK1, GABARAP, ANGEL2, PRR5, POLG, RFX3, FADS3, MTA2, TNFRSF4, HIPK1, ZNF525, EGFL6, FBP1, AARSD1, CWF19L1, EGR3, PNPLA2, ZNF44, FBXW4, DNAJA4, ZNF628, RLF, MLLT11, GNB4, SDE2, MX2, LMNA, NICN1, ABCG1, ZNF407, ANKZF1, CMPK2, IL13RA1, UBR5, PLCB2, HMBOX1

Column: pcbi.1010761.s009.xlsx-Epi_GEMs-V2545
Genes (44): BLOC1S3, ERCC6L2, ADCY7, STRN, ANGPTL4, BAG3, PRR12, CUX1, RMND5A, VPS45, CXXC1, SLC4A8, IGFBP5, CUL3, ZNF845, MADD, STK24, SNIP1, DHX40, TNFRSF4, AP1G2, ZNF10, CYSRT1, FCER2, RPS3, KCTD7, PTCH2, RHEX, USP28, FANCB, RPUSD2, KRTDAP, KAT6A, DBT, CCNT2, TPM1, ALDH1A3, ZC3H10, ZBTB48, FAABTP, NOTCH2, ZNF654, WHRN, KMT2D

Column: pcbi.1010761.s009.xlsx-Epi_GEMs-V2546
Genes (45): ZNF587B, SH2D3C, WDR73, ATP1B1, RBM14, LYST, MTMR11, UVRAG, ZNF12, SPMIP8, POSTN, LENG1, IPMK, CABIN1, CD59, ASCC3, CEBPD, IGSF22, ZNF16, NOD2, BCAS4, EIF4E3, VCPKMT, ADHFE1, MZB1, SESN2, ERRFI1, SERPINB13, SEC24D, ASAP1, FOXP4, DUSP10, GCLM, CCDC186, CEBPB, CYB5D1, IKZF5, SRGAP2C, UTY, LIN37, ZNF551, RMND5A, IGSF8, MAML3, ZNF384

Column: pcbi.1010761.s009.xlsx-Epi_GEMs-V2547
Genes (44): PPP1R35, BTAF1, RFXAP, CPNE2, SPG11, HENMT1, ASF1A, KCNJ2, WDR89, HFE, CCAR2, STC1, TSPYL4, MPZL3, CD9, WDR27, TBXAS1, ATAD2B, GAPDH, NFYA, FHIP2B, KLF8, INO80D, TMEM244, RNPC3, RAB1B, COL9A3, PROCA1, SORBS2, GALNT10, LRCH3, DHX8, DUSP16, CYB5D1, RERE, C3AR1, SLC39A8, LCN2, ARHGAP12, FBXO38, NRAS, DCP1A, TMOD2, MAPDA

Column: pcbi.1010761.s009.xlsx-Epi_GEMs-V2548
Genes (43): ZNF287, TRIM33, RAPGEF1, ANKRD27, CYP4V2, DNAJC13, DGKD, OAS1, SRF, RCBTB1, LIN37, TUBGCP2, NOTCH2, SERINC2, BOLA2B, TBC1D5, ZNF426, IGFLR1, SHROOM1, GPX2, AOAH, RAB33B, LACTB, GTPBP10, GABPA, SPAG9, CLEC16A, AKAP17A, TUBB6, INPP5F, SLC24A4, ZSCAN5A, C1S, PIKFYVE, NEIL2, ST3GAL2, ZBTB41, RBP1, TMPRSS11B, RNF138, CAPS, ZSCAN26, ZBED4

Column: pcbi.1010761.s009.xlsx-Epi_GEMs-V2549
Genes (44): GPR137B, ST8SIA4, ID3, C3, CLCN7, RAB21, MINDY1, RNF6, PCMTD2, UBXN7, ZDHHC7, HDDC3, IFFO1, GABARAPL1, HBB, GFOD1, ZNF524, FAM199X, THADA, ZNF552, ETS2, RAB30, FES, AOPEP, CREB1, MAP3K12, PLPP3, TUBE1, C6orf136, USF3, OGG1, HDAC10, ZNF347, NFE2, NFX1, HSDL1, SRBD1, CERK, ZEB2, KBTBD3, PRRX1, AQP3, KLHL25, SLC30A4

Column: pcbi.1010761.s009.xlsx-Epi_GEMs-V2550
Genes (48): TRPM2, APOM, ATP7A, PCNX4, OCEL1, DUSP18, CD302, EBF1, GNG2, NMB, ZNF586, XPA, KDM6A, ID4, COCH, DBF4, RAB3GAP1, AKT2, BKGD, CHML, KIAA1328, ANKRD36B, JOSD1, TMEM209, THBS4, MROH1, PUS7L, PNP, TFPI, LAYN, DHX57, KCNJ2, TSPAN1, NLK, HCAR2, RANGRF, ZHX3, SLCO2B1, CEP78, PAFAH2, BNIP3, LY75, HENMT1, TENT5A, CXCL9, MACC1, ZNF557, UBXN2A

Column: pcbi.1010761.s009.xlsx-Epi_GEMs-V2551
Genes (48): OTUD7A, KRT6C, SP2, VNN2, MBTD1, S100A11, CES2, RPS6KA4, SORL1, TLK1, TSC1, CDAN1, CDKN2AIP, PXN, RBM41, MTO1, PTER, ERO1B, CHRNB1, ZNF546, SAXO6, CSF2RB, MAML1, METTL17, GSAP, CXCR3, CBLL1, RUNDC1, LAYN, ZNF14, CCL21, TMEM135, TLR6, TNNC2, CKAP4, CLEC16A, AGGF1, SRBD1, AMN1, CAMK2G, ARMC2, SYMPK, DDX51, DIS3, PAN3, KLHL2, CBX4, EZH1

Column: pcbi.1010761.s009.xlsx-Epi_GEMs-V2552
Genes (45): SKIC2, ZNF350, ARHGAP12, OXSR1, GRK3, ZNF587, XPNPEP3, HCFC2, DENND10, H2AC8, FIG4, SEMA4A, AMT, MCM5, TMEM192, ZNF398, ANKRD37, NUP160, RANBP6, SRGAP2C, CLEC11A, GLUL, SOWAHD, POC5, LILRA6, TMEM191C, DOCK2, COQ10A, NUP50, FHIP2A, ZNF585A, IFIT3, STN1, POMT1, C10orf95, FBXO38, KRT5, TCFL5, GPD2, CBL, C6orf132, RXRA, ZNF700, TRRAP, EPS15L1

Column: pcbi.1010761.s009.xlsx-Epi_GEMs-V2553
Genes (42): ZBTB21, GALC, TNFSF10, BCDIN3D, ZNF264, TBC1D25, ZKSCAN8, CCL28, RBM47, CPNE8, NADSYN1, CDKN2AIP, EEF1G, ATP8A1, SENP1, POLR3A, KLHL9, UBXN2B, SIMC1, PLEKHG2, PAQR3, ARMCX5, CBFA2T2, UBXN2A, OXR1, CHUK, RANBP10, TEP1, SHLD2, ABL2, SUGP2, FSCN1, ATP6V1E2, MYCT1, MRPS24, GNB5, CDC42EP4, TMPRSS11B, LIN37, CDK19, DUS2, RPS6KB1

Column: pcbi.1010761.s009.xlsx-Epi_GEMs-V2554
Genes (44): METTL15, APAF1, PSME4, ABCB10, RNF6, TANGO2, HES1, SLC25A40, AGO2, DRC8, NUDT7, CEP192, NT5C2, UPP1, FIG4, IFIT1, RIC3, CALML5, ACTR3B, WDTC1, SH3BP2, AKAP10, KDM5C, SPARC, CARF, BICDL1, CRABP2, ARID4A, APBB3, BASP1, IQCB1, MYCL, RIMKLB, MAP3K12, PLCL1, DUSP18, IL13RA2, ORAI2, TUBD1, RERE, ZC3H8, LGR6, DCAF15, NLRP12

Column: pcbi.1010761.s009.xlsx-Epi_GEMs-V2555
Genes (44): IL33R, ZBTB11, VPS54, TOX2, RAD9A, CYSLTR1, ZNFX1, LIG4, TNKS, HERC2, LY6K, CLCN7, PLEKHG2, CTDSPL2, ENPP2, GOLGA7B, PIM2, TMEM106B, PCYT1A, STC1, MTMR1, MYCL, DYNC1LI2, GLMN, ANKRD44, ARHGEF40, FBXO31, RAD51D, MAD2L1, CKLF, DCTN4, AGO1, CKM, ZNF181, TNFAIP3, CA9, FCMR, GPANK1, STRBP, STK11, VAV1, FUT8, SLC9A9, COXFA4L3

Column: pcbi.1010761.s009.xlsx-Epi_GEMs-V2556
Genes (44): OGFRL1, GALC, ZDHHC6, ZNF318, TRPM2, UXS1, SBNO1, CCDC186, SLC25A53, TLE4, ZNF155, VPS37B, IP6K1, KRABD2, SAXO6, SERF1A, ACAT1, TCHP, RNF168, ZKSCAN3, SIRT1, GIPR, PLAGL1, TRIM11, TTC32, GABARAPL1, CPEB4, ZCCHC10, PROK2, PIM2, RBM41, HMG20A, ING1, HIVEP2, AXL, KIAA0040, NSUN5, WASHC2C, FGD4, LOXL1, TPSB2, ATP13A2, RAB3D, NEFL
